Paper: PMC3874599
Source: Rummagene, which extracts columns of genes from supplementary tables. Genes are given as human symbols even where the study used another organism, and not in the table's order.

Column: 1744-9081-9-40.nxml--Gene
Caption: We selected eight SNPs, rs79**1**  Genotype and allele distributions for each SNP between the patients with schizophrenia and healthy subjects+/+CSMD1MMP16CNNM2NT5C2CCDC68
Genes (5): CCDC68, CNNM2, CSMD1, MMP16, NT5C2
